Paper: PMC13639696
Gene lists read by software from the paper's tables and supplementary files (Rummagene). Names were converted to human gene symbols, whatever the organism studied; row order is not kept.

Column: mmc4.xlsx-Supplementary_Table_2-ligand
Genes (42): ADGRE5, APP, BAG6, CCL5, CD22, CD40LG, CD48, CD69, CD70, CD99, CLEC2B, CLEC2D, FCER2, GZMA, HLA-A, HLA-B, HLA-C, HLA-DMA, HLA-DMB, HLA-DOA, HLA-DOB, HLA-DPA1, HLA-DPB1, HLA-DQA1, HLA-DQA2, HLA-DQB1, HLA-DRA, HLA-DRB1, HLA-DRB5, HLA-E, HLA-F, ICAM2, IL16, ITGB2, LCK, LTA, MIF, PECAM1, PTPRC, SELPLG, SEMA4D, TNF

Column: mmc4.xlsx-Supplementary_Table_2-receptor
Genes (23): CCR4, CD22, CD244, CD27, CD4, CD40, CD55, CD72, CD74, CD8A, CD8B, CD99, F2R, ICAM2, KLRB1, KLRC1, NCR3, PECAM1, PTPRC, SELL, TNFRSF14, TNFRSF1A, TNFRSF1B

Column: mmc4.xlsx-Supplementary_Table_2-pathway_name
Genes (19): ADGRE5, APP, CD22, CD40, CD48, CD70, CD99, CRYGC, FCER2, IL16, ITGB2, LCK, LTA, MIF, PECAM1, PTPRC, SELPLG, SEMA3F, TNF
